Paper: PMC11216941
Gene lists read by software from the paper's tables and supplementary files (Rummagene). Names were converted to human gene symbols, whatever the organism studied; row order is not kept.

Column: FEB4-14-1166.nxml-Table_3-Name; FEB4-14-1166.nxml-Table_4-Name
Genes (7): ARHGDIB, DUSP5, ERBB2, CLEC2D, MUC4, JUN, HBEGF
